Paper: PMC10312719 (part 1 of 5)
Gene lists read by software from the paper's tables and supplementary files (Rummagene). Names were converted to human gene symbols, whatever the organism studied; row order is not kept.

Column: media-1.xlsx-Bipolar-gene
Caption: (Figure 3F). CSIDE then provides differential expression results split for each individual cell type (**SI File 1**)
Genes (1617): NFASC NKTR NSG1 MOAP1 ARF3 PA2G4 PSMB1 UBE2V2 MED15 PTPRA NAP1L1 USP47 MAP3K13 NDUFAB1 CAMLG BTBD2 ROMO1 MLF2 SMARCB1 SV2B BRD3OS SAT2 NDUFA5 SHISA4 SNRPA1 NDUFB8 ANK2 CORO2B VPS26A GUCY1B1 BLVRA APOO AASDHPPT C12orf76 ERP29 HACD3 SUPT5H RABEP1 ADGRL1 PSMD8 TUBB4B COPS8 BMI1 MRPS15 COA1 MAZ PPM1G UROS PSD SLC25A6 PRMT1 PSMB5 TOR1AIP2 JTB FAIM2 MAPRE2 AP3S1 VEZF1 PPP6R2 AGAP1 PTPN11 COA3 CCT6A MPC1 SMIM19 NAP1L3 CIPC PPP1CC RTCB SERBP1 CIRBP SUGT1 DDT PLA2G4C MRPL52 ANKH ULK3 EMC4 STUB1 PAFAH1B1 MT-CO1 INTS11 XPO1 ZNF580 FIBP BAZ2A ETNK1 TRPM1 QRICH1 SHARPIN GABARAPL2 COPRS SAFB SERGEF FMN1 KCNH2 RNF167 FMC1 PPM1K VAMP2 LMAN1 ACAP3 SMIM7 EMC10 OTUD5 HECTD1 ZBTB4 PTPA RBM4 RPA3 CHST2 EIF4G2 NDUFAF8 RALY NAPB NUCKS1 CIZ1 PRELID1 SEM1 VSX1 KIAA0319L SYNCRIP ADAR CPNE1 SSB BCAT1 NEURL1 SLC1A7 CLCN3 POGK PSMA3 PDHB ARL8A SYNE1 PSMB4 NT5C YTHDF2 ELOB CDC42BPA FBXL5 MMAB PSMC5 TFRC MLST8 ASB13 RUSF1 MRPS18B GAMT ZYG11B SERINC1 SAFB2 NDN NDUFS1 TSPAN7 SSBP3 HARS1 ARHGEF7 PAIP2 SF3B6 LASP1 SNAPIN GNL1 NDUFA12 ACO2 HNRNPC OGT SET FEM1B PRDX3 CACNA2D4 ATXN2L ATRX TOP2B RTL8A PPM1A SSBP1 RBX1 GSK3B ATAD1 POLD2 GADD45GIP1 PTOV1 NLK EIF3H ATP6V1G1 CLTA GPS1 WDR33 RPRD1A SPART COPA B4GAT1 AIP DPM2 NDUFS2 HDAC2 DNAJC5 JKAMP ATP6AP1 MRPL22 TSPAN3 EID1 SCYL1 BCL2L13 SHTN1 CMAS CSNK1D VPS25 NDUFA13 GLRX3 HIKESHI METTL9 TAF9 RSRC2 CCNG2 USF2 VPS26B CCDC136 DNER HDAC6 ANP32A CXCL14 UNC13B BAG6 SCARB2 WDR6 ARFIP2 DNAJB6 EIF4E EIF2A PNMA1 HNRNPUL1 EAPP SUMO3 IGF1R TIMM23 VPS4A PPP4R3B HECTD4 TIMM8B TIMM10 SGTA THRAP3 CDC123 RETREG3 EMC7 RPL3 SH3GL2 NAPA TUSC2 EXOC7 MPC2 ACTR2 CCT3 PRRC2A MRPL23 DNAJB14 PFDN6 KIF5C APC MOCS2 SYBU FAM168B UBE2Z YWHAZ LRPAP1 EIF2AK1 ZER1 SUPT16H PSMD7 LAMTOR4 TBCA ANAPC11 NAT14 MAP7 BANF1 MRPL33 DGCR6L RBMX RNASEK HNRNPM OXR1 NR1D1 STMP1 SMARCA2 ACTR10 NBDY PAPOLA HABP4 VEGFB NUDT16 SRP72 BLOC1S1 UBA2 UQCR10 CALM1 CISD2 C15orf61 EIF3F SDHAF2 CSE1L RPP25 NDUFB2 PSD3 ST3GAL5 PRP4K ATP6V1E1 KIAA1191 ANKRD17 ZRANB2 LONP1 NACA PEX19 DAZAP1 C1QBP DTX3 PSMB7 ARCN1 SF1 B4GALT6 VPS13C SLC25A28 IPO9 TIMM17A LSM3 LAMTOR2 PMVK PINK1 PSMA4 ARFRP1 CAPZB TSPAN31 TM2D3 USP33 SYN1 UBQLN1 WIPI2 RBM42 SOD1 ISCA1 CDC42 FIS1 SLC25A39 PCP4 SLC24A4 TRAP1 C9orf78 PCP2 TTC3 USP7 SEPHS2 OSBPL9 CD320 UBE2K UFD1 SSR1 ECHS1 HP1BP3 NUBP2 PHYH CKAP5 MTPN DVL1 NPTN KIF5B CNPY2 TMBIM6 PTGES2 COX4I1 PSMC4 ATP6V0E2 ALKBH7 RNF145 SV2A ZC3H15 POLR2I LARP6 PET100 UPF3A GTF2H5 NISCH KIDINS220 GNAO1 RGL2 ENOPH1 ITFG1 IMPDH1 ATP6V1D AKT2 CAMKK1 SELENOT CREBZF SMIM14 IER3IP1 CCDC12 SRM DUT WASL GNPTG ETFB CUTA CLSTN3 OSBPL2 CBX3 SLIRP ARL1 LDOC1 ERCC1 NRBP1 SKP1 UQCR11 CNTN1 EMC3 CAPZA2 KRT10 MRPL34 PRPF8 PUM1 CSNK2B PARP6 CNBP MRPS18C SIX3 NDFIP1 PGAM1 IST1 AZI2 PCDH9 ATP5PF MAB21L1 ZFR CCT4 ZNF664 COX7B GBF1 APLP2 NBEA ZMYM2 TUSC3 TMCC2 CLSTN1 SF3B1 NDUFB6 MANBAL SLC38A1 ATP5F1C MBD6 CASC3 FBRSL1 CA11 PIP5K1C NTPCR NAA10 TCEAL2 TMEM208 MAGEF1 SPG7 HDGF MTURN PMM1 SLC25A12 CBX6 STAG2 KPNB1 H3-3A YY1AP1 TMED7 PHB1 TMX2 TMED9 NAPG VMA21 HNRNPDL NCOA1 NEDD8 SKA2 ILF3 ERH DLD PMPCB TMEM167A EIF5A RAB3IP ABHD12 DBP MLLT6 ORMDL1 MGAT5 IGIP KGD4 BORCS7 CAMK2B YIF1B CCDC124 TMEM14C C22orf39 YWHAQ PNRC2 GSTA4 UBE2G1 EIF1B RANGAP1 FRY MTIF3 PDZD8 VSX2 LSM7 NDUFS6 NENF PHPT1 HPCA NDUFS7 ATP5MJ HMGB1 AKR7A2 DOK6 DYNLRB1 TSR2 TM9SF3 PPP2R2D PACSIN1 PPFIA2 DYNC1I2 ZMYND11 ARL2 C18orf32 GRM6 LRTM1 TMEM183A PFDN4 KEAP1 STX3 NDUFS3 RWDD1 ITM2B UBL3 NR1H2 TMEM33 PPFIA3 SERPINI1 RNPS1 VDAC2 TTC19 UQCC2 NDUFS8 SUMO2 SRSF11 TMEM126B CHCHD1 SNX17 DYRK1A HK1 PJA2 CNOT1 CELF3 SLX9 HIPK2 OPCML KMT2A NCBP2 CHD9 ZBTB7A LSM5 CAMSAP2 GOLGA2 DMAC1 CHD3 SUB1 MRPS11 CALCOCO1 BUD23 USP14 ATCAY CNNM4 PPP1R2 UPF1 UBE2J2 RPAIN PRKAR1A ATP5MC2 RBM25 NAP1L5 MAPT COPB2 EBNA1BP2 MADD SESN3 NOL7 SYT1 BEX5 HNRNPR CAMK2G SURF1 PREPL TBC1D9 EDF1 NDUFV3 GIPC1 MTCH2 NDUFS5 PLXDC1 ARHGEF9 COX7A2L SNRNP70 SELENOF CCT8 RAB11B UFC1 BNIP3 GTF2A2 MORF4L1 PIGT OTUB1 IARS1 COPS7A MAP3K12 STT3B SNAP91 WAC PSMD12 TCEA1 EDIL3 CIAO1 LRPPRC CPEB4 TRAPPC4 HPCAL1 TRIM8 PPP1R7 ANKRD11 ANP32B SLC25A11 MAT2B SLC25A22 CIC PGRMC1 PITPNM1 SPTAN1 FUNDC2 TOMM40 PSMB6 MRPL2 NDUFA3 PSMD13 DDX17 CTSF TM2D1 ATP6V0A1 CACNA1F OGDHL CDK5R2 SNF8 MRPS34 BEX3 TXNL1 ATP5PB NRSN2 DGKE NDUFB10 NAA38 SRP14 ATP6V1A ZMAT2 USP2 FAM50A COX8A CCDC92 PPP5C SPSB3 LAMTOR3 APEX1 PER3 SON ACYP1 TOLLIP ABHD8 PTEN RAN ATP6V1G2 NHP2 MRPL18 KLHDC3 RAB2A PDAP1 HSPA4L PIP4P1 CUX1 FAM219B FGF12 CADM3 AGPAT1 COPS9 PUF60 SF3B3 NDUFA8 GLS JAGN1 DGUOK TMEM127 MAN2C1 YIPF3 YWHAE GTF3C1 HDAC5 HNRNPU TERF2IP GTF2I AKTIP NME3 BAG1 PITHD1 YWHAG SRSF4 MRPL54 CS DEXI GLYR1 SSU72 CDC37 PDK2 CISD3 TFG SAMD14 CDIP1 NBR1 DNAJC19 WNK1 SCAMP5 MSL1 BLOC1S2 ATP6V0C LSM14A AFF4 COX7A2 MRPS23 CBX5 PRKACA PI4KB EIF3I CLPP MDH2 POLDIP2 YTHDC1 COMMD7 TPD52 RPA1 WASHC3 KIAA0232 TRAPPC1 PRDX5 MMADHC LIN7A ZDHHC5 BHLHE41 CLEC11A MLLT11 CHURC1 WFDC1 ANKRD12 SCAP RGS16 TPRG1L ADARB1 STX16 TSLIG1 PODXL2 AMPH MIF LUC7L2 TSR3 HNRNPUL2 NPEPPS CCT2 SLC25A36 MRPL28 UBXN6 PFDN2 MKLN1 TMEM167B CABP5 ATG12 CHD4 CPSF6 HDHD2 TTC9B UBE2H GSK3A ATP1A3 AKAP11 NCOR1 NUDCD3 CCDC47 TMEM94 TRNP1 LSM2 MZT2A GOLGA7 RERE H3-3B HNRNPD COX7C PTPRN2 ZRANB1 DDHD2 CRMP1 HMGN2 SCAF11 LRRC47 DNAJC10 CAMK2N1 C11orf58 NDUFC1 HERC1 YWHAB ANK3 DRG1 IRF2BPL TRIR MSRB2 SUGP2 CCT5 GRINA ELAVL1 RNF146 MECP2 COPB1 INPP4A SMARCE1 HRAS DIRAS2 COX6C TADA3 NLGN2 ADRM1 VMA22 GORASP2 LNPEP USP22 SNPH HACL2 CALM2 STRAP FBXO9 UBE2G2 GPM6A SMARCA5 RAB3A LUC7L CPLX3 ARID1A ENY2 FAM32A CYC1 CFL2 NDUFB7 KIF21A CHLSN PRPF6 BLCAP UBE2V1 INPP5F PTMS UQCC3 ATP5MF NAXE GLG1 TIMMDC1 KAT8 CABP1 ZNF32 SYF2 SRSF1 VPS29 PCMTD2 LARS1 COX5A BCAS2 DNAJA2 RAB1A ENSA FKBP4 SLC39A7 SRP19 NUMA1 AKAP6 MRPL57 AZIN1 RBBP4 EIF2B5 TSPAN9 AP1B1 SMS ARL3 GHITM ABI2 LAMTOR5 APLP1 SEZ6L2 MARK1 NUDC WDTC1 LSM4 TSPYL1 HAX1 PSMC1 DNAJC8 BCLAF1 NDUFAF3 ARHGAP21 KIF1A RABL6 DCTN3 TTC1 AP2B1 CCT7 MCF2L MAP4 PDHA1 UQCRB MT-ND4L FBXO3 HSPA13 CHCHD5 USO1 CFDP1 POLR2C UBR3 AP2A1 TBL1XR1 NR1D2 RBM5 MYG1 TXN2 RNF10 OS9 UBE2L3 DCAF7 IPO13 RNF126 RUFY3 GTF3A KDM3B ARIH2 SAE1 SNRPF XRCC5 GAK MAPRE3 GPS2 OGA OLA1 PTGES3 LANCL1 CNIH1 WBP11 CCDC88A MRPS7 MTDH FKBP3 CPE DHX9 DRAP1 CAPRIN1 MRPL21 NDUFB11 BEX4 ATP6AP2 CNTNAP1 FUBP1 DLGAP4 EIF4EBP2 POLR2K WDR83OS COPS4 CLPTM1 ATP5F1D CISD1 SF3B5 CHD2 ARGLU1 IP6K2 PPP2CA POLR1D REX1BD PRAF2 TUFM BAD PHYHIPL SRA1 IPO7 SLC12A5 MRPL43 PAIP1 TRA2B PRPF31 B3GAT3 MRPL20 ATP5MC3 PRMT2 MRPL24 SNRPE NDUFB9 PRPS1 SUPT4H1 NOAZFP XRCC6 ZNF385B SLC25A5 TXNL4A ACADM ATP5PO PPT1 COXFA4 STX5 GNB5 HLF MRPL27 PHB2 GTF2F1 CUEDC2 NRXN3 BTF3L4 PCBP3 EPRS1 CCZ1 LMO4 NIPSNAP2 CDC16 FH PLCD3 AP2M1 KIF1B VBP1 CGGBP1 MARCHF9 DPP7 RTRAF SLC23A2 REPIN1 UBAP2L TAOK1 PLEKHB2 LMBRD1 GNG3 MAP1LC3A TMEM9 SF3A1 FAAP20 MRPS33 RAB14 COQ4 TRIM2 NDUFA11 TMEM9B GNG13 PRPF19 MAPK9 UNC50 RAP1GAP COX6B1 PPIA PFDN1 MRPL4 KCNMA1 MRPL13 EMC6 CSNK1A1 RAD21 FEZ2 SZRD1 SEZ6 NDUFA2 WDR45 SMIM26 CCDC107 EIF6 CRY2 IDH3A PSMB2 TRIM44 MRPL36 STK25 PSMD3 FAM168A ADAM23 HUWE1 VPS28 SNRPD2 PNN FAM234B AAMP RAP1GDS1 PCMTD1 NDUFV1 EPB41 BOLA3 FOXN3 SDR39U1 RUSC2 AP3D1 GRHPR ATP2B1 POLR2G IFI27L1 UBE2N PSMG2 CTBP2 TMED4 TSNAX DUSP26 PPME1 CCDC85B NAA20 APMAP TAF7 DDX1 MED29 AHSA1 P4HTM RUNDC3A EEF2 SEC62 MEF2D COPZ1 CHMP3 YARS1 LAGE3 WASF3 NONO ATP5MG RNF157 RSL24D1 MRPL51 AGAP3 KPNA1 AP3S2 ATXN10 PCNP SMPD4 ATP5F1A PYCR2 SRRM1 TJP2 PHF20 CDIPT ATG9A NREP MAF1 PNISR HNRNPA3 SNCB ZNF706 THRA ANKRD13D CCNI AAK1 SNRNP25 WDR13 TSG101 TCF25 MT-ND1 CLASP2 SCG2 ARL2BP CYCS MRPS26 AKIRIN1 RBM39 RXRB TOMM20 CSKMT RAF1 LYPLA2 FTO RANBP2 PDZD11 COA5 GPRASP1 METTL26 ANP32E EIF3M RAB6A SCD5 SNRPC STARD7 SPTBN4 PLEKHA3 MEF2A PURB ARFGAP2 LDHB IDS POMP CELF1 PGP LIN7B CSNK1E DCTN6 SMDT1 GOLGA8A FOXO3 FXR2 UBXN1 MKKS GPRC5B COX5B CHMP2A PSMA7 SPIN1 ZBTB38 NEBL MPV17 SLC12A2 UBE2D2 ZFYVE27 BCL2L2 UQCRC2 UBA1 VAPA AARS1 TIA1 CENPX TSPAN13 COX14 ATG4B PRKACB RB1CC1 CCS EIF3K TMEM59L UQCRC1 HDGFL3 NUDT21 TAX1BP1 M6PR ATP6V0B RAB18 SPRYD3 SCRN1 H2AZ2 VPS51 PNMA8A AIG1 OCIAD1 RBBP7 DCAF8 FAM91A1 RNF13 MPRIP GOLGA4 ARID1B ATP5ME RNASEH2C DDX39B GGNBP2 TARDBP NDUFC2 MSI2 UBE2E1 MARK3 MTCL1 ZFHX3 SERP2 MYCBP2 COX17 MACROH2A1 UBA3 OTX2 MRPL55 HOOK1 HEBP2 SMARCA4 HSF1 ZNF207 PPP1R11 EXOSC6 ATP6V1C1 TXNDC15 BIN1 AKAP8L ARPC1A API5 ARHGEF12 MARCKS IMP4 SNRPD1 SUPT6H DYNLT2B PIP4K2B PUM2 ACP1 NFIC PSMC3 PCM1 BEX2 MT-ND5 SRSF5 TIMM13 EIF3G C2CD2 CD2BP2 MAP2K2 STK11 RBPJ DPY30 CHTOP ATP2B2 COX7A1 ANAPC16 HR DNM1 SSBP2 BOD1 TMEM222 DCAF11 MRPL12 TCEA2 NCKAP1 EI24 IPO5 COMMD3 PPA2 SRP68 RUVBL2 SEC61G FXR1 ERI3 PAFAH1B2 ATP5F1E SUCLG1 SNU13 TUBA4A GDAP1 NAGK ABHD10 ZNF385A ATP6V0D1 H1-0 SLC17A7 LUC7L3 FBXO21 SLTM RPS19BP1 PEF1 SLU7 SARAF PARK7 FBXO11 UBE2E3 MAGOH TNKS2 YIPF4 NAB1 TRAPPC6A SYP TUBGCP2 HHATL USP9X MEAF6 FKBP8 TMEM259 N4BP2L2 TNPO2 HNRNPK EPN1 PRRC2B TMEM230 PIN1 DNAJC6 SUMO1 RANGRF ANAPC5 TMEM160 IRF3 HSBP1 IP6K1 CLCN4 CADPS SFXN3 PSMC6 TRMT112 PPP3CB SSRP1 PIN4 CAND1 STIP1 ARHGAP23 BUD31 MLLT1 MZT2B PCBP4 GTPBP1 PEA15 ATP5F1B SEC31A OGFR ATXN7L3B SNX1 MKRN1 RTF2 AKT3 ALKBH5 FAM3C PSMD6 UBL5 RNH1 EIF4H MRPL10 RNF7 PABPN1 UQCC5 RETREG2 DARS1 ARFGAP1 EIF4A2 EIF1AX ZNF428 MACF1 EFR3A PNKD SLC60A1 CDK16 SLC25A3 SDHB NDUFA6 EPB41L3 CCNL2 SUCLA2 IDH3B ARHGAP5 NSF ZFAND3 YY1 PSIP1 GNPAT HIPK1 ANAPC13 IQSEC1 PSMB3 MAX GALNT11 PSMA1 FNDC3A POLR2B PCP4L1 TSPAN5 GABARAPL1 POMGNT1 COMMD4 WASHC1 CA10 RAD23A ABHD14A BAP1 PSMD4 DNAJC4 RAB5B NSD3 SNRPD3 ROGDI POGZ ITM2C C1orf122 RRAGA WRNIP1 CMC2 BLTP1 UQCRFS1 COPS5 SCOC SELENOW FAM120A DNAJC7 BBLN ATP5MC1 COPS2 UBAC1 EMC2 KTN1 CTBP1 UBE2Q1 ZFTRAF1 SLC25A4 CADM1 GABRG2 MRFAP1 CLIP3 CKB CALY SLC30A9 DDX42 FSTL5 FDX1 RBCK1 NDUFA1 CLASP1 STMN1 LETMD1 TNPO1 FBXL16 GPBP1 GDI1 OGFRL1 ZSCAN18 NAP1L2 DHX30 DPM3 PRKRA ZNF483 PDCD6 IDH3G SRSF10 POLR2E WBP2 DDX6 NRDC ZNF358 SEC16A STAU1 MARCHF6 CAMK2D MTCH1 RD3 ELOC SPCS1 MRPS21 NUCLEOLIN CHMP1A GABRA1 USP11 SRSF9 SNRK TCEAL8 PSME3IP1 HMOX2 FLYWCH1 STXBP1 ARPP19 ATP5PD YPEL3 TBCB VPS39 SKIC8 RAB1B TMEM130 LTAP1 KHDRBS1 CSNK2A1 IGSF21 PLEKHA6 SNRPN MCRIP1 ARF5 BEX1 TOM1L2 NRCAM CAMTA1 APBB1 CBX7 AANAT PPP2R1A RNF187 CERK NDRG3 UBR5 NDUFB4 BPNT2 PIGH RNF5 CWC15 CLTB MRPL40 LPGAT1 NDUFA9 NCOR2 NECAP1 SF3B2 EIF2S3 NUDT14 BRWD1 NDUFS4 ERLEC1 ANAPC15 PRKDC HMGN3 SLC39A6 PDCD5 UBQLN2 PSMA5 TCEAL3 DST RPN2 MYL6B NAP1L4 DEF8 PQBP1 ECSIT PRNP BSCL2 ATP1B2 DPYSL4 TRAPPC12 ERVK3-1 CYFIP2 PPP6R3 CEP15 HTATSF1 C14orf119 NOLC1 SNRNP200 GPAA1 CMPK1 SYNGR1 ARF1 NFU1 NARS1 RCOR3

Column: media-1.xlsx-Cone-gene
Caption: (Figure 3F). CSIDE then provides differential expression results split for each individual cell type (**SI File 1**)
Genes (1715): RBM39 MORN2 TIMM8B ESRRG TMEM230 MTCL1 TMEM208 SCOC CHMP2A DNAJB14 DDHD2 MEF2D MRPS25 CCT6A HOOK1 EIF2A NDUFB1 RAP1GDS1 ERP29 ATP6V1B2 VTI1B NDUFS8 POMGNT1 ARCN1 TTC1 CCPG1 KXD1 PIP5K1C BLOC1S1 BOLA3 TOMM70 VPS13C CSNK1A1 MEAF6 RBMX UBE2J2 FAM120A N4BP2L2 ELOVL4 GAMT MAP2 ADIPOR1 LMAN2 MAP1LC3A ANKRD17 IRF3 VBP1 NARS1 PARP1 NDUFAF4 SYP MRPL22 TRIM37 TMX4 GLRX3 RUSF1 GTF2F1 SMIM13 HDDC2 YIF1B LCMT1 PPP1R2 NME1 CCNI NCOR1 GTF3C1 HSP90AA1 UQCRQ RABGEF1 CLASP1 IMMP1L C11orf58 ZMYND11 BBS2 CGGBP1 COMMD7 SMIM14 GRAMD1B C18orf32 HMGB1 OGFR DGUOK WLS SF1 CYC1 POLR2G CREBL2 ATXN10 PDHB CNRIP1 AP2M1 ZBTB38 CEP170B ATP5MC1 DNAJC7 EMC10 RETREG3 SARAF DEF8 UBAP1L SPCS1 NAA20 ARIH1 RTL8A PIGS RAB1A GOT2 RABGGTB TMED10 ARPP19 DDB1 TMBIM6 ROMO1 TMBIM4 ZNF580 ARF1 DTX3 GNPAT CTSA TUBB TXNDC15 RPS5 ABHD10 UNC119 PPIA REX1BD MAT2B AKIRIN1 PTMS RAX TMEM9B HMOX2 ATP2B1 TEX264 CLIP4 ARL3 ECHDC2 UQCRC1 NDUFA7 PINK1 BRD3OS CWC15 NDUFB9 COX7A2L SMS YY1AP1 IFT22 PRPH2 EID1 HNRNPA2B1 PLCD3 SGTA EPN1 UBE2A ATG9A RAD21 UPF1 DUSP26 LSM3 CPLX4 TMEM33 TBL1XR1 ATP6V1C1 DNM1 ERCC1 ATP5MC2 NONO TXNRD1 MRPL52 VPS51 UBXN6 CCT2 PDHA1 RPS3 SRP19 VCP COQ10B LSM14A DRD4 EPB41L2 STRAP PSMD6 ABTB1 STIP1 NDUFB7 MEGF9 JTB COPS7A FAU SV2B RBBP7 PIP4P2 DHPS DTNBP1 KIF3A TRPC4AP NEDD8 NEDD4L CC2D2A DCTN5 MT-ATP8 C19orf53 MAX COX20 MRPL23 ATP6AP1 RBM25 RSRC2 SNAP91 TOMM20 PSMB2 SEC62 PARP6 NLGN2 ZMAT2 PI4KB BACE1 HSF1 RIC8A AAMP PITPNM1 LUC7L2 ZBTB4 RPS16 SLC6A6 ACSL6 SLC12A2 VTN AP1B1 SNX1 ISCA1 INTS10 ANKRD33B SPG7 PGAM1 SEZ6L2 NDUFA3 RPL11 OXR1 TMEM167A BLOC1S2 OST4 GOLGB1 DHX9 DCAF11 UBE2G1 LAMTOR5 DST CREG1 RTF2 NDUFA13 UBE2L3 CNIH4 ELOC MAK POP7 CMC2 TMEM160 POLR2C FAM162A TMEM126B PIN1 COA5 NDUFV1 FAAP20 TOMM7 OPA1 UBQLN2 PSMC1 RANGAP1 SPTBN5 ABHD8 GDPD5 TMX2 RPL35A CLSTN1 EPS15 TAF9 GLRX5 SCRN1 NDUFA6 CAMTA1 CPE DDX17 MIF OPN1LW DDX6 STAG2 ABI2 ZFAND6 USP7 ATP6V0B TUSC2 NECAP1 MAZ TSPAN5 FIBP OAZ2 CYB5R1 RCOR3 ANK2 IQSEC1 DMD SLC25A23 PDZD8 CAMK1D PHB2 BLTP1 ADNP MRPL14 SUMO2 WASL PCBP2 GBA2 CHMP4B SMIM7 ATP6V1A AASDHPPT GTF2H5 ACOX1 HECTD1 CCT4 UQCC2 PDE4DIP MAP3K13 ATP5MG ASB13 FKBP3 TFG PDE6D HNRNPUL2 SYCE1L PROM1 MSI1 HCN1 SNRPD1 POLR1D ATP5F1D NDUFS7 CLCN4 FBH1 LRRC75A ZNF358 PAIP1 FKBP4 SPAG7 PRPF8 SLC25A3 PSMA1 SSB TIMMDC1 DCAF7 DPYSL5 CNOT7 WASHC3 TAOK1 NDUFS5 HEBP2 PEX5L PPIE AGPAT1 RPL22 RNF181 PSD FAM91A1 POLE4 ADAR RAB3A UQCR11 PSMD14 CS TUBA4A SLC25A46 UBE2D2 TTC19 COPS9 PPP2R2B DTD1 TIMM17A DLG4 TUBB4B RPL14 RTRAF KTN1 LBH COA1 ZSCAN18 MANBAL TMEM14C MADD TOMM22 UBA3 C14orf119 SUPT6H FLYWCH2 PHC1 LAPTM4B ATPAF1 FUBP1 NDUFAB1 EML2 NDUFB8 RPS23 MCRIP2 CDC123 LUC7L RPLP0 CISD2 BZW2 SDR39U1 STK25 MAPK1 WNK1 SLC23A2 EML1 SON UBL3 CKB IDH3G SNRPC PAQR4 PFDN2 HNRNPK RNF13 NR2F6 RBM23 HMGN1 CUL1 NDUFB10 RPA3 ATP6AP2 TPI1 UFC1 NPEPPS NCOA1 BHLHE41 STMP1 TIAL1 SSNA1 DNAJC19 KRT10 ATP6V1D GGA2 TNPO1 UPF3A IMPDH1 PSD3 OCIAD2 STOML2 HSPA4 EIF3F NT5C2 PSMF1 API5 RPRD1A PYCR2 VDAC2 PPP4C SMIM26 NDUFB5 SEC23A DDX42 PSMA3 PPME1 IK TSPAN7 FSTL5 PTOV1 C2CD2 USO1 SLC25A5 ECSIT AMPH ARL6IP5 ACO2 EIF2S2 CCS PTPMT1 DCAF8 SUGP2 SURF1 CHCHD10 GPBP1 NDUFA9 UBR5 PMM1 RUVBL2 PPP1CC RUFY3 RPL8 VAMP2 AIPL1 FAM177A1 THRAP3 RAD23A ARID1B UQCRFS1 RAB3IP BCLAF1 FAM50A RAB11B CRX H2AZ2 TMEM9 MRPL27 AKT2 AARS1 PNN SLC25A25 UBTF IFT57 GOLGA7 RAB14 PSMC6 NTPCR TXNL1 NDUFA10 GTF2A2 CCT8 ICMT TRAPPC6A EMC4 PTRHD1 DNAJB6 BUD23 MT-ND2 HEG1 ATP5MJ ATP5F1C CIZ1 PLEKHB1 CCDC85B CAB39 NKTR CCT3 TAX1BP1 ZNF32 LAMTOR3 SUPT5H MRPL51 NAP1L4 TIMM17B IPO5 PHPT1 WBP11 NDUFA11 SF3B6 CSNK2B PFDN1 APOO CHMP3 IMP3 PSMD8 DRAP1 SHARPIN HSPA13 CDC34 IFI27L2 TECR GLS SRP14 KIFC3 TUBG1 TRIM44 BLCAP RPS20 JAGN1 ARL1 USP10 UBE2H CADM2 FBXO3 STUB1 COPS8 RIMS2 PRP4K AK6 PLEKHB2 MRPL18 KHDRBS1 SRSF5 CEP15 ECI1 PPA2 RABEP1 PPP6R2 CDKN2D AHI1 HDAC5 SLC4A7 YWHAZ BAG6 USP33 WNK2 DDT PDCD6IP INTS11 CNOT1 THBS4 RBM5 MSL1 TSNAX TNKS2 ZRANB2 DENND2B COPRS GAK ATP2C1 VOPP1 PCP4 NACA CUTA MRPL13 SGIP1 SYNJ1 RPS8 KPNB1 ATXN7L3B RAN SPTBN2 GRB10 REPIN1 AP2B1 ANP32E APLP2 PYGB AKAP6 MOAP1 SH2B1 ABCA4 SPINK4 EIF3H BAD METTL9 CACNA2D4 MLLT1 MGST3 SLIRP NDUFB2 RNF187 GPAA1 LGALSL SELENOW EIF6 ATP5PD PSMB7 GNB5 DDRGK1 UBE2G2 TOB2 RBP3 PPP1R11 MRPL28 MPC2 PPM1G STARD7 RAF1 RALY MCUR1 PRDX2 FH MRPS26 RTBDN MARK3 TMEM147 NUDT21 FARSA CHCHD5 CUEDC2 SHTN1 ARFIP2 SNAPIN PLCH2 SCP2 ESD OSBPL1A AP3S2 PDAP1 FKBP8 HNRNPC PARK7 FAM32A PNMA8A NSA2 TMED4 GLYR1 UBE2N ANP32A NR1D2 OLA1 MRPL54 ATAD1 RACK1 CAMLG SH3GLB1 COX5A PSMA4 ELOB ERH CERK RPAIN CSKMT DUT PNRC1 MTCH2 PIGH APMAP NUDC B4GAT1 MBTPS1 GTF3C6 CNPY2 RPS25 UBE2V2 BICDL1 PCMTD2 COBLL1 BRWD1 TM2D3 ANAPC5 TM9SF3 RNF145 BEX2 DYRK1A COPZ1 ATRX POLR2B C15orf61 SELENOF NTNG2 ABHD14A DLD PAM16 SLC17A7 RAD23B COTL1 PEA15 LYPLA1 HRAS UBE2K MRPL55 OTX2 ILF3 ZFR RPL35 EAPP NDUFC2 ATG12 C1orf122 MRPL21 ZFAND3 COX4I1 TFRC IPO9 LUC7L3 PSMB6 ECHS1 PLA2G5 HP1BP3 CHCHD2 RNF126 CSNK2A1 MORF4L1 SRRM1 CHD2 SSX2IP TUSC3 WRNIP1 EPRS1 RAB18 NFU1 COX6B1 TRIM36 TMEM219 TSC2 VGLL4 COA3 SYT1 MRPS7 LIN7B MED4 COPE PSMD12 GTF2I RPL26 WIPI2 GABARAPL2 KIF5B VPS29 CDC50A SAT2 CIPC WDR13 MBNL2 KDM3B SENP6 MAB21L1 EI24 GDAP1 MRPS15 PPP1R7 ZNF664 COX5B COPS4 ACTN1 SLU7 KCNV2 TTC3 TPD52 ARIH2 PCYOX1 TUBGCP2 STXBP1 RBM4 AGAP1 ATP6V0C RNF146 ERG28 VPS39 JKAMP NOSIP AZIN1 TBCA BTBD3 ATN1 PSMB3 RGS11 DCTN6 SEC61G SLC25A4 PIN4 POLR2I GORASP2 ARFGAP2 COX6A1 PUM1 NDUFB3 RPS28 POLR2E NAPA PSMB5 PFKP EIF4H P3H3 RPL36AL SCG3 YPEL3 QRICH1 EMC2 STX16 NEUROD1 CACYBP SMTN PDLIM5 M6PR DENND5A C9orf78 PHF10 HM13 RPL23 HMGN3 ATG13 UBAC1 COX17 CENPX PRDX1 UBXN4 PTPN13 DHX15 DNAJC5 IPO7 WAC UQCR10 AFF4 SLC25A29 ATP1A1 STARD10 SNRPD2 ERGIC3 COPA PSMA5 PDCD5 TSLIG1 TM2D1 CLTA HNRNPUL1 SCAF11 IRF2BPL RPL29 LMO4 UQCC3 MAP1LC3B UBE2M PSMD13 HNRNPA3 CYCS FBXW11 SLC1A4 ASH1L ATP1B2 CALCOCO1 PGP CBX3 SEPHS2 PDZD11 BAG1 RPL24 COPB1 DNAJB2 LTAP1 TARDBP EIF2B5 LMAN1 MT-CYB SMARCB1 EMC3 ESRRA PPP6R3 MRPL36 TAF7 G6PD PPM1A TRAP1 FOXO3 YPEL5 AKTIP RPL7 SET FMC1 OTUD5 PACSIN2 GPRASP1 ARHGEF9 TUB FAM219B NEGR1 HIPK1 ATRAID ATXN2L STMN1 ZMYM2 EBNA1BP2 ZDHHC5 EPB41 MACF1 PCNA ATG4B PCNP ATP5ME NCBP2 LMBRD1 DYNLL1 SCARB2 ARID1A UGCG SMAD2 UBE2E2 SELENOT PSIP1 PPP4R3B SIRPA KMT2E PABPC4 UROS ZNF385A MRPL33 RNF7 RAB1B SEC63 CAND1 CYTH1 LANCL1 COPS2 UBE2Z RBCK1 RHOT2 ST13 FBXO9 RNPS1 DPY30 UBQLN1 SEMA7A RAB4A TIMM23 CDK5R2 WDR33 ALDH2 VCL NBDY SNRNP25 CUL3 GYG1 AP3S1 FAIM NDUFA12 CNIH1 SLC25A12 MLST8 FAM168B YIPF4 HDAC6 VPS28 SF3B2 PACSIN1 SRRM3 USP9X GTPBP1 SRP68 GNPTG RDH12 SUCLA2 DDX1 TMCO1 RNF10 WASF3 GIPC1 PTGES2 STAT2 LGMN NDUFA5 ZNHIT1 DDX39B MYL4 TMEM167B CAPRIN1 PRKDC ATP6V1H CCNG2 DAZAP1 NDUFV2 COX7C CCT7 SNRPA1 COX14 IFI27L1 ANAPC15 ELAVL1 RTCB UXT FBRSL1 MRPL15 PEX19 SLTM DNAJC4 MRPL12 TOMM5 YTHDC1 RANBP1 SLC25A6 FAM107A ETFA ANAPC16 UQCRC2 PPP3CB CCZ1 SMARCA5 SSR1 RPL3 ACADM DMAC1 CLASP2 MYL6 FBXL15 PRELID1 MRPS33 SELENOS SUGT1 POLD2 MDH2 CD46 SPCS2 AMFR ATP5MC3 OGT BCL2L2 NT5C CCDC124 B3GAT3 IDH3A SFXN3 WDR1 MARCHF6 ATP5PF ARLN EMC6 GPS1 BANF1 SUMO1 GADD45GIP1 NUDT14 PTPRA CACNA1F ZFYVE27 FUNDC2 SF3B1 PAPOLA RPL15 TMA7 MT-ND5 HIGD2A SRA1 MEA1 SAFB ARF5 TOMM40 COMMD3 NLK CAPZB TSR3 GRINA KLHDC3 SEC61A1 TRAPPC3 HNRNPR NOL3 XRCC6 HK1 ARGLU1 RB1CC1 MPC1 HAGH NSF UQCRB NDFIP1 XPO1 SNRPD3 SDHA RAB2A ARFRP1 EGFLAM CANX VMA21 CHCHD1 PHB1 FAM168A ANKH ATP6V0A1 ZNF428 BCL2L1 AKAP8L H3-3A HSBP1 AIP RPS7 IARS1 CPSF6 SUCLG1 BCAS2 CLPTM1 SKIC8 COQ4 RERE HDGF MRPS18C HK2 DPM3 GLO1 G3BP2 PHF20 NAB1 NOL7 INPP5F PAFAH1B2 UGP2 HNRNPD BMI1 CD47 RPS19BP1 CLCN3 RRAGD RPS11 SNCB H2AC25 SLC30A9 ATP5F1E PSME3IP1 MACROH2A1 ULK1 CHURC1 CIAO1 HDGFL3 SRSF11 YIPF3 MYG1 POGK SLC24A2 TZMP1 CDIPT COX7A2 RPS13 FXR1 SKA2 LONP1 SLC25A36 RP1 PLEKHJ1 NDRG3 CAMK2G UBXN1 POLR2J TSG101 MSI2 TOM1L2 MAN1C1 DAP3 KCNB1 PRCD NDUFS4 KPNA4 EVL LSM2 MAGEF1 TMED9 SUMO3 UNC13B MAPK3 CSE1L NPTX1 P4HTM ABCC5 ADD1 HR LSM4 RAB5B NRCAM GUCA1B SLC25A11 RPL13A ARHGAP5 SUPT16H TIA1 PPFIA3 IMPG1 C1QBP FBXL3 GOLGA8A NDUFAF3 ARL6IP1 ARPC1A GOLGA2 EGLN1 BABAM1 NCSTN PFDN4 MCRIP1 PURB ATP5F1A SRSF1 RSRP1 MAOA MRPL40 FBXO11 YARS1 USP34 PPP2CA NDUFAF8 DNAJA2 DYNLRB1 MED29 MAN2C1 CLNS1A NDUFS2 RS1 EMC7 SCAND1 RXRG COMMD4 ST3GAL5 HNRNPU ETFB NEURL1 MAPRE3 CKAP5 DGKE DYNLT2B KIAA1191 KGD4 NAXE PFKM KIF1B POGZ PDE6H FBXO21 EIF3E FYTTD1 FMN1 NME3 EIF3K PXN DHRS7 TADA3 SEC16A LSM7 HTATSF1 SERBP1 MXRA7 RPL6 TSPAN3 NDUFA2 GBF1 RANBP2 HIGD1A THOC7 BNIP2 SLC16A1 TBCB GHITM HDAC2 CHID1 SNU13 PDC PTGES3 SORL1 LRPAP1 RD3 USP2 PMPCB NDUFA8 HIKESHI RPN2 PRPF6 AFF1 LMOD1 CCT5 CMPK1 MRPL41 NUBP2 MKKS GUK1 PRRC2A CLPP ZC3H15 DPYSL3 DCTN3 MMADHC MRPS23 EIF3M SETD3 MAF1 KARS1 LDHA SMARCE1 UCKL1 NDUFS6 EIF4G3 NUFIP2 RNF167 RAB6A HSD17B12 BUD31 MAP6 PSMC3 NRDC SLC6A8 SAFB2 CAPN2 MRFAP1 PGRMC1 PSMB4 PSMC5 SLC39A6 ALKBH7 KLHDC2 SNRNP200 NDUFV3 AKAP9 BAZ2A HNRNPDL RNF5 AKR1A1 HIPK2 UBE2V1 LPCAT1 C22orf39 LIN7C TMEM127 RPL27A MT-ND4L AMPD2 CTBP2 AHSA1 CAMSAP1 VEGFB ORMDL1 KCTD10 AURKAIP1 WDTC1 DEK BPNT2 MRPL10 PNMA1 HS6ST1 HSPA4L GNB3 NPTN SLC12A5 ACYP1 MRPL2 SF3A1 PET100 MRPS18B CAMK2D ZRANB1 NDUFB11 RPS9 ACOT13 POLR2K BORCS7 CFDP1 BNIP3 MTIF3 AIG1 SORT1 DPYSL4 SPTAN1 SCAMP1 CD320 POLR2L PPA1 CTBP1 PQBP1 AK2 GAPDH ARHGEF7 RBBP4 AP2A2 RNF220 MOCS2 TP53INP2 RBM42 ZDHHC2 GLG1 TMEM14B LARS1 STT3B RCVRN MYLK POMP SNF8 VPS35 SCAMP5 EIF4G2 NUMA1 ERVK3-1 PRRC2B PABPN1 MTDH MECP2 ENSA TUFM ANKRD13D YTHDF2 AHCYL1 WDR47 FNTA RER1 TRAK1 ALDOA NELL2 CREBZF ATP6V1G1 NDUFC1 WSB2 CETN2 RANGRF PRPF31 CPEB4 MTFR1L TRMT112 KPNA1 NDN CNBP LAMTOR2 STAU1 MRPS21 TSR2 MYO9B DNAJC8 CDHR1 PNRC2 TIMM13 ARHGEF12 NDUFB6 PFDN6 GUCA1C KIAA0319L PAIP2 MARCHF9 EPM2AIP1 WASHC1 NAA38 EIF4E MRPL43 PSMC2 PTP4A3 ENY2 IP6K1 TERF2IP STK35 ADCY1 RAX2 TRAPPC12 PFDN5 TXNL4A SPART SDHB LZTS3 EDF1 TSPAN31 MRPL34 YY1 RBPJ ATP5MF MRPL57 MTPN UFD1 PRKACB MPP4 COPB2 HAX1 UQCRH SF3B3 CSDE1 ATP5PB RAB3GAP1 GPR108 SMDT1 ENOPH1 TMEM50B IER3IP1 RWDD1 ATP5F1B SPSB3 CALCOCO2 CELF3 NUDT16L1 CISD1 UBL5 TMEM183A COPS5 PCBP4 TRIR TMEM245 GTF3A MTX2 GABARAPL1 ETNK1 NDUFB4 MRPL4 SLC38A3 RPL36 MCTS1 NDUFS1 SSBP1 IMPG2 GGNBP2 EIF1AX PFKFB3 PRMT1 COPS6 FASTK ATP5IF1 GRSF1 IDH3B CHD9 SMARCA2 VPS4A MRPS11 NAGK LYPLA2 NBEA OCIAD1 PSMB1 BNIP3L NCOA4 MYH10 SCAP LSM1 RPS14 UBR3 OGA SRRM2 ERI3 HMGN2 BOD1 CBX7 DHX30 RPSA ITM2C SC5D CHMP5 TSPAN14 ANAPC13 MRPL24 CNNM4 UNC50 HSBP1L1 NRBP1 SLC24A4 ASPH XRCC5 SELENOK LRRC47 TCEA1 ABCG4 MAP2K2 GPS2 AP3D1 GNGT2 AGPAT3 DHRS11 COX8A NAPB DYNC1I2 ANKRD12 KMT2A BIN1 RPL31 DRG1 ALKBH5 PCM1 RBX1 PRKRA ANKRD11 NDUFA1 RPL32 PSENEN TRAPPC4 NUCLEOLIN MRPL17 WDR45 ZBED11 LNPEP YBX1 DARS1 CDC16 SGK1 DGCR6L CHLSN NHP2 COX7B SNRPF ZNF207 PAXX PPFIA2 STX12 SERINC1 LSM5 FTO PSMA7 ERLEC1 RNF11 EIF2S3 LETMD1 RPL7A CHRNA3 COXFA4 TULP1 PPP5C MLF2 ABCA7 SDHC YWHAE ARL2BP HINT2 TOP1 ANKRD10 WDR6 NBR1 STX3 NDUFS3 VEZF1 AAK1 VPS26B SF3B5 RORA COX11 ROGDI HECTD4 STX8 EXOC7 MAP4 SRSF10 RHOT1 MRPS34 PRMT2 SNX5 NOP53 ARF3 ACP1 OS9 PRDX3 IST1 NREP IMP4 CSNK1G2 BTF3L4 ARR3 CHTOP ATP5PO EIF3G SEM1 PNISR RSL24D1 TMEM63B GOLGA4 CCDC12 ARL4D RPA1 ANAPC11 MCF2L COX6C ENO2 MAP3K12 RABL3
